Source: Rummagene, which extracts columns of genes from supplementary tables. Genes are given as human symbols even where the study used another organism, and not in the table's order.

Genes (15): AADAC, FOXD2, CXCL11, JMY, ZFYVE19, SHLD1, TPP2, ASAH1, GAS2L3, CYTH3, GALNT11, ELOVL6, FAM222B, TMEM132D, UNC80
Column: fendo-15-1473329.nxml-Table_2-Nearest_gene

Genes (29): AAR2, WHRN, ITGBL1, DNAJC17, UST, TAFA1, SCN2A, ELOVL6, VLDLR, TLE3, CPED1, EPB41L1, RNF180, CYTH3, ART3, SHLD1, GALNT11, ASAH1, HNRNPM, CPNE4, PMS2, UNC80, FAM222B, LRRC4C, SHANK2, COL4A2, STON2, TRIM2, TMEM132D
Column: Table1.xlsx-S_Table5_ARIC_REP-Unnamed_4

Genes (77): CPED1, TAFA1, MRGPRG, PRKCE, JMY, SCN2A, NXNL2, ITGBL1, CPNE4, SH2D4B, FUT9, USF1, ZFYVE19, FOXD2, CCDC179, TSTD1, PANX1, CLDN1, ASAH1, NFAM1, SPIN1, USP7, LPXN, SOX4, PTPRD, GAPVD1, PGPEP1L, CPEB2, CAPN13, MEOX2, UBASH3A, AGAP1, CLCNKB, ULK4, ABL1, AIMP2, SLC45A1, AJAP1, AADACL2, STON2, PRLR, TNFSF13B, UNC13C, MSI2, TMEM132D, LYPD3, GALNT11, NEIL3, RNF180, MFGE8, SHLD1, COL13A1, MAP3K5, RALGPS1, HNRNPM, MXRA7, CXCL11, CYTH3, SMARCA2, SLC25A52, TTLL9, GAS2L3, FAM222B, ELOVL6, UNC80, PRDM8, AAR2, TPP2, EXOC5, WDFY1, TTC39B, GRIA4, ITGB1, LRRC4C, EPB41L1, WHRN, SLC13A5
Column: Table1.xlsx-S_Table6_All_Variants_5em6-Unnamed_5

Genes (8): GAPVD1, LRRC4C, MEOX2, FAM222B, STON2, CPNE4, CXCL11, ASAH1
Column: Table1.xlsx-S_Table7_Trait_Lookup-Unnamed_8

Paper: PMC11551017
